Paper: PMC6861289 (part 2 of 4)
Source: Rummagene, which extracts columns of genes from supplementary tables. Genes are given as human symbols even where the study used another organism, and not in the table's order.

Column: 41598_2019_53490_MOESM3_ESM.xlsx-Sheet1-Unnamed_4; 41598_2019_53490_MOESM16_ESM.xlsx-Sheet3-Unnamed_4; 41598_2019_53490_MOESM11_ESM.xlsx-90m_C_vIns_SB_InsSB-Unnamed_13; 41598_2019_53490_MOESM11_ESM.xlsx-6h_C_vIns_SB_InsSB-6h_C_v_SB_1262
Caption: min or 6 h in the absence or presence of the TβRI kinase inhibitor SB43154**2**  Dataset 2
Genes (1236): ABCA3 ABCA6 ABCA9 ABCB6 ABCC6 ABHD11 ABHD17C ABL1 ABL2 ABLIM1 ACKR3 ACOT2 ACP2 ACR ACSF2 ACSL4 ACTA2 ADAMTS1 ADAMTS9 ADCY4 ADCY9 ADGRF5 ADGRL2 ADTRP AFAP1L1 AGFG2 AIFM2 AKT1 ALCAM ALDH1A1 ALDH1A3 ALDH3A2 ALDH4A1 ALDH9A1 ALPK3 AMDHD2 AMN1 ANGPTL4 ANKRD33B ANKRD35 ANKRD50 ANKS1A ANLN ANXA4 AOX1 AP1S3 APBB1 APBB2 APLN APOD APOL1 APOL2 APOL3 APOL6 ARAP3 AREL1 ARF4 ARHGAP11A ARHGAP23 ARHGAP24 ARHGAP26 ARHGAP27 ARHGAP39 ARHGEF3 ARHGEF6 ARHGEF7 ARIH2 ARL4A ARL4C ARL5A ARMC8 ARMCX3 ART4 ASPM ASXL3 ATAD2 ATF3 ATL1 ATOSB ATP13A2 ATP13A3 ATP1B1 ATP6V0A1 ATP7B ATXN7L2 AURKA AVPI1 B3GALNT1 B3GALT4 B4GALT5 BCL2L1 BCL2L13 BCL9 BCLAF3 BCORL1 BEND3 BGN BHLHE40 BIRC2 BIRC3 BIRC5 BLTP3B BMERB1 BMP2 BMPR2 BPGM BRIP1 BRPF3 BST1 BTBD19 BTBD7 BUB1 BYSL C17orf58 C1QTNF5 C1orf115 C1orf54 C21orf58 CA5B CABLES1 CACHD1 CALCOCO2 CALD1 CAMKK2 CAMSAP2 CARD11 CARD16 CARHSP1 CARMIL1 CASK CASP2 CASP7 CAVIN4 CBFB CBLB CBR1 CC2D2A CCDC102A CCDC136 CCDC190 CCDC69 CCDC85B CCDC88C CCN2 CCNA1 CCNB1 CCNB2 CCND1 CCND2 CCND3 CCRL2 CD109 CD163L1 CD2BP2 CD34 CD47 CD55 CDC25B CDC42EP1 CDC42EP2 CDC42EP4 CDC6 CDCA7 CDCA8 CDH13 CDH6 CDK14 CDKN1C CDON CDS2 CEACAM1 CEBPD CENPE CENPF CEP126 CEP170 CEP290 CEP55 CERK CERS1 CES2 CHRNA1 CHST11 CHST2 CHTF18 CIAO2A CIAO2B CITED2 CKAP2L CKLF CKS2 CLCN4 CLCN7 CLDN1 CLDN5 CLEC1A CLMN CLU CMAS CMBL CMTM7 CNKSR3 CNNM3 COBLL1 COL12A1 COL1A2 COL4A4 COL5A1 COLEC12 COMMD3-BMI1 CORO1B CORO2A CORO2B CPA4 CPEB4 CPNE5 CPNE8 CPSF6 CRACD CREBZF CSF1 CSRNP2 CSRP1 CTC1 CTDSPL CTNNB1 CTSB CTSC CTSK CTTNBP2NL CUTA CXADR CXCL1 CXCL2 CXCL8 CYB561 CYBA CYLD CYP4X1 CYYR1 DAAM1 DAB2IP DACH1 DBNDD1 DBNDD2 DCHS1 DCP1A DDIT4 DDIT4L DDX3X DENND11 DENND4C DENND5B DEPP1 DESI2 DGKA DHH DHRS3 DIO2 DIPK2A DIPK2B DIXDC1 DLC1 DLG1 DLG5 DLGAP5 DMTN DNA2 DNAJB5 DNAJC1 DOCK11 DOCK5 DOCK8 DOP1B DPH7 DPP4 DPYSL3 DRAXIN DSE DST DTNA DTX3L DTX4 DUSP10 DUSP14 DUSP23 DUSP3 DUSP4 DUSP5 DYNC2H1 DYNLRB1 DYNLT5 E2F4 E2F8 EBF1 ECH1 EDN1 EEF2K EEIG1 EEIG2 EFNA1 EFNA5 EFNB1 EGLN3 EHD4 ELF2 ELFN1 ELK3 ELMOD1 ENC1 ENDOD1 ENG ENO2 ENTREP1 EPHB1 EPHB4 EPHX4 EPN3 EPOR EPS8L2 ERF ERRFI1 ESM1 ESPN ETS2 ETV6 EVA1A EVA1C EVC EXD2 EXT1 EXTL3 EZR F2R F2RL1 F2RL2 FAAP100 FABP5 FAM107A FAM110D FAM117B FAM120B FAM168B FAM20C FAM89A FANCE FAR2 FAS FAT1 FAT4 FAXDC2 FBLIM1 FBLN5 FBXL13 FBXL16 FBXO31 FBXO32 FBXO6 FCHSD1 FDX2 FDXR FES FGF2 FGF5 FHIP2A FHL1 FHL3 FHOD1 FIG4 FKBP11 FLOT2 FLT1 FLYWCH1 FMNL3 FN3K FNDC3B FNDC4 FOCAD FOXC1 FOXC2 FOXF1 FOXO3 FOXRED2 FOXS1 FRY FSTL3 FUBP1 FYN FZD1 FZD8 GABBR2 GABRE GADD45A GADD45B GALNT10 GALNT12 GALNT15 GALNT2 GAS2L3 GATAD2B GCNT1 GDAP1 GDF15 GDF5 GDF6 GDPD5 GGH GJA1 GJA4 GJA5 GLMP GLRX GOT1 GPD1L GPR137C GPR162 GPR4 GPRC5B GPX8 GRB14 GREB1L GRINA GRK5 GRN GTF2I GTPBP8 GTSE1 H1-5 H2AC14 H3C8 HDAC11 HDAC5 HDAC9 HDDC2 HDGFL3 HECTD3 HELZ2 HES1 HES2 HEY2 HGSNAT HHIP HID1 HIKESHI HIVEP1 HIVEP2 HLA-A HLA-E HLX HMGA2 HMGB1 HMGN4 HMMR HMOX1 HNRNPA0 HNRNPM HNRNPR HOOK2 HOXA11 HOXA3 HOXB8 HRH1 HSD3B7 HSPA12B HSPA1A HSPA1B HTR1B HTR1D HYAL2 HYCC1 ICAM1 ICAM2 ICAM3 IFFO2 IFI27 IFI44 IFIH1 IFIT2 IFIT3 IFIT5 IFITM2 IFITM3 IGF2BP1 IGF2BP2 IGFBP2 IGFBP5 IL17RA IL27RA IL6 IL7R INA ING5 INHBA INKA2 INPP1 INPP5J INS IP6K2 IQCK IQCN IQGAP3 IRAG1 IRF1 IRF2BPL IRF6 IRF7 IRS2 ISCU ISG20 ITGA11 ITGA3 ITGA4 ITGA5 ITGA6 ITGAV ITGB3 ITGB4 ITGB8 ITPKA ITPKB ITPR3 ITSN2 IVNS1ABP JADE2 JAG1 JAG2 JOSD1 JUND KANK1 KAT2B KCNAB1 KCNJ2 KCNMB1 KCTD1 KCTD12 KCTD13 KCTD16 KDM1A KDM2B KDM3A KDM5B KDM7A KDR KHDRBS3 KHNYN KIF11 KIF19 KIF20A KIF20B KIF21A KIF23 KIF4A KIFC1 KITLG KLF10 KLF2 KLF6 KLHDC8B KLHL13 KLHL24 KLHL6 KLRG1 KNL1 KRT7 KRT80 LDAF1 LDB1 LDLR LDLRAP1 LFNG LGALS3 LGALS9 LGR4 LIFR LIMS1 LIPG LLPH LMCD1 LMNB2 LONRF1 LPCAT2 LPCAT4 LRATD2 LRCH4 LRFN3 LRFN4 LRP11 LRRC45 LRRC8A LRRC8B LRRC8E LRSAM1 LSS LTBR LURAP1L LUZP1 LYL1 LYN LYPD1 LYPD6 LYVE1 MACIR MAF MAFB MAFK MAGI1 MAMDC2 MAMLD1 MAN1A1 MANF MAP1S MAP2 MAP3K5 MAP7D1 MARVELD1 MAST4 MCAM MCOLN1 MCTP1 MDFI MDFIC MDK MECOM MED8 MEIS2 MEPCE MERTK MEST MEX3A MEX3C MEX3D MFNG MFSD6 MFSD8 MGAT4A MGLL MGP MIA2 MICAL3 MIEF2 MINDY2 MIPOL1 MKI67 MLKL MLLT3 MOSPD1 MPC1 MPHOSPH10 MPP7 MPZL2 MRAS MRC2 MRPL34 MRPL38 MRPS18B MT1E MT2A MTF2 MTHFD1L MTMR6 MTSS2 MTURN MVP MYADM MYBL2 MYLK2 MYO10 MYO18A MYO1B MYO1E MYO5C MYOM3 MYOZ2 MYRIP N4BP3 NAA15 NAA50 NAA60 NAGS NARF NAV1 NBEAL2 NCAPD2 NCKAP5L NCOR2 NCR3LG1 NDC80 NDRG1 NDRG4 NDST1 NDUFA2 NEB NEDD4L NEDD9 NEGR1 NEK6 NEK7 NES NEU1 NFATC4 NFIA NFKB2 NFYA NHSL1 NHSL3 NID2 NIFK NIPAL2 NIPAL3 NLGN4Y NMI NOL4L NOSIP NPAS2 NPC1 NPR1 NR1I3 NR3C1 NR5A2 NRARP NREP NRIP1 NRK NRROS NRXN3 NTHL1 NTSR1 NUAK2 NUF2 NUSAP1 NYNRIN OAF OAS1 ODF2 OGFRL1 OLFML3 OPTN ORAI3 OSBPL10 OSBPL3 OSGIN1 OSGIN2 OSMR P2RX4 P2RX7 P4HA3 PAIP2 PAK6 PALD1 PALLD PAQR4 PARD6A PARP12 PARP14 PARP2 PBX1 PBX3 PCBP4 PCDH1 PCDH12 PCDH7 PCGF3 PCYT2 PDCD2L PDE1C PDE2A PDE6D PDE7A PDGFA PDGFC PDK2 PDK4 PDLIM1 PDLIM7 PDP1 PECAM1 PELI1 PELI2 PEMT PER2 PERP PEX16 PFKFB3 PGF PGM2L1 PGPEP1 PHC2 PHLDA1 PHLDB1 PHLDB2 PHLPP1 PHLPP2 PI16 PIK3R3 PLA2G15 PLA2G4A PLA2G4C PLAC8 PLAGL1 PLAU PLCB1 PLCB4 PLCD3 PLEKHF1 PLEKHG1 PLEKHM1 PLIN2 PLK1 PLK2 PLK3 PLOD2 PLPP1 PLXNA2 PLXNA4 PMEPA1 PMP22 PNO1 POLG2 POLR3G POLR3GL POMK POU2F2 PPARA PPARD PPL PPM1H PPP1R13L PPP1R15A PPP1R3B PPP1R3C PPP2R5B PPP3CC PRC1 PREP PREX2 PRICKLE2 PRICKLE4 PRKAB1 PRKAR2B PROSER1 PROX1 PRR15 PRRC1 PRSS12 PRUNE2 PRXL2B PRXL2C PSMC6 PTGER4 PTGFRN PTGS2 PTPN12 PTPRE PTPRG PTPRH PTPRJ PTPRK PTPRR PUM1 QPCT RAB11A RAB11FIP1 RAB29 RAB3B RAB3IL1 RAB3IP RABIF RAD50 RAI14 RAI2 RAPGEF5 RARA RARG RASIP1 RASSF2 RASSF7 RBMX RBPJ RCC2 RELB RESF1 REST RETSAT RFK RFNG RFTN1 RFX2 RGS14 RGS3 RGS4 RHBDF1 RHBDF2 RHOB RHOBTB1 RHOQ RHPN1 RIMS2 RIN1 RLF RNASE1 RND1 RNF121 RNF125 RNF144B RNF149 RNF19A RNF44 ROR1 RP1L1 RPP25 RRAGC RSPO3 RSPRY1 RTKN RTL8A RUNX1 S100A6 S1PR3 SAE1 SAMD10 SAMHD1 SAMSN1 SAMTOR SANBR SAP30L SARM1 SAT1 SCARA3 SCN3B SCN5A SCN9A SCRN1 SCUBE1 SDC4 SDCBP SEC11C SEC22B SEC24A SEC24D SELPLG SEMA3C SEMA3F SEMA4B SEMA6B SEMA6C SENP7 SERINC5 SERP1 SERPINB2 SERPINE2 SETD4 SFPQ SFXN3 SGK1 SGO2 SH3BP4 SH3BP5 SH3GL1 SH3RF3 SH3TC2 SHROOM1 SIK1 SIK3 SINHCAF SIPA1L3 SIX4 SKIL SLC12A2 SLC12A7 SLC16A2 SLC16A5 SLC16A9 SLC17A5 SLC1A1 SLC25A4 SLC26A11 SLC29A1 SLC2A12 SLC2A13 SLC2A6 SLC30A4 SLC30A7 SLC37A1 SLC38A1 SLC39A7 SLC46A1 SLC46A3 SLC49A4 SLC4A11 SLC4A2 SLC4A7 SLC67A1 SLC67A2 SLC6A15 SLC7A2 SLC7A7 SLCO4A1 SMAD1 SMAD6 SMAD7 SMARCC1 SMC2 SMCHD1 SMURF2 SNAI1 SNAI2 SNX25 SOBP SORBS1 SORT1 SOX4 SP3 SPAG5 SPATA13 SPATA31H1 SPDL1 SPECC1 SPHK1 SPIN1 SPIN2B SPOCD1 SPRED1 SPSB1 SPTA1 SQSTM1 SRGAP1 SRPX2 SSH3 ST3GAL1 ST3GAL5 ST6GAL1 ST6GALNAC1 STAT5B STC1 STC2 STEAP1B STIL STING1 STK10 STK24 STK3 STK38L STMN3 STX11 STX4 STX6 STX7 STXBP1 SULF1 SULF2 SULT1B1 SULT1E1 SYNE1 SYNE3 SYNGR2 SYNGR3 SYT1 SYT9 TACC1 TACC2 TACC3 TACSTD2 TAP1 TBC1D16 TBC1D24 TBL1XR1 TCEA2 TCEAL7 TCIM TCP11L2 TDG TEAD2 TEAD4 TES TFEB TFPI2 TGFA TGFB1 TGFB2 TGFBR3 TGIF1 TGM2 THBD THBS3 THSD7A TIA1 TIPE3 TLE2 TLE3 TM4SF1 TM4SF18 TMC6 TMC7 TMCC1 TMCC3 TMEM140 TMEM164 TMEM167A TMEM179B TMEM200C TMEM204 TMEM219 TMEM255B TMEM35A TMEM51 TMEM63B TMEM71 TMOD2 TNFAIP2 TNFAIP3 TNFRSF10A TNFRSF10C TNFRSF14 TNFRSF19 TNFRSF1A TNFSF10 TNFSF13 TNFSF15 TNIP1 TOB1 TOM1 TOP1MT TOP2A TOR3A TPD52 TPM1 TPPP TPX2 TRAF5 TRIB3 TRIM2 TRIM21 TRIM25 TRMT10C TRMT2B TSEN54 TSLIG1 TSPAN5 TSPAN6 TSR3 TTC28 TTC9 TUBB2A TUBG2 TULP4 TYRO3 TYW1B UAP1 UAP1L1 UBE2L6 UBE2S UCK2 UCP2 UGDH UNC5B UNC93B1 URB2 USP31 USP33 VAMP8 VASH1 VASP VAT1L VCAN VEGFA VIPR1 VMA22 VSIR VWCE WARS1 WDR19 WDR43 WDR54 WDR81 WFS1 WHAMM WSCD1 WWP1 WWTR1 XBP1 XIRP2 XYLT2 YAE1 YIPF5 YWHAH ZBED4 ZBTB17 ZBTB22 ZBTB38 ZC3HAV1 ZCCHC2 ZFHX2 ZFHX3 ZFHX4 ZFP36L1 ZFPM2 ZFYVE28 ZKSCAN4 ZMYM2 ZNF107 ZNF124 ZNF141 ZNF146 ZNF175 ZNF205 ZNF213 ZNF260 ZNF267 ZNF275 ZNF337 ZNF346 ZNF436 ZNF48 ZNF497 ZNF503 ZNF516 ZNF517 ZNF519 ZNF524 ZNF551 ZNF600 ZNF608 ZNF610 ZNF618 ZNF644 ZNF697 ZNF704 ZNF708 ZNF77 ZNF770 ZNF792 ZNF827 ZNF92 ZSCAN2 ZSCAN31 ZSWIM6

Column: 41598_2019_53490_MOESM3_ESM.xlsx-Sheet1-Unnamed_8; 41598_2019_53490_MOESM16_ESM.xlsx-Sheet3-Unnamed_8; 41598_2019_53490_MOESM11_ESM.xlsx-90m_C_vIns_SB_InsSB-Unnamed_14; 41598_2019_53490_MOESM11_ESM.xlsx-6h_C_vIns_SB_InsSB-6h_C_v_InsSB_1312
Caption: min or 6 h in the absence or presence of the TβRI kinase inhibitor SB43154**2**  Dataset 2
Genes (1287): ABAT ABCA3 ABCA6 ABCA7 ABCA9 ABCB6 ABCC10 ABHD11 ABHD17C ABL1 ABL2 ABLIM3 ACADSB ACKR3 ACSF2 ACSL4 ACSS2 ACTA2 ADAM15 ADAM19 ADAMTS1 ADAMTS18 ADAMTS4 ADAMTS9 ADCY9 ADGRA2 ADGRF5 ADGRL2 ADGRL4 ADPRM ADTRP AFAP1L1 AFF3 AGAP1 AGFG2 AIF1L AJM1 ALCAM ALDH1A1 ALDH1A2 ALDH1A3 ALDH4A1 ALPK3 AMACR AMPH ANGPTL4 ANKH ANKRD33B ANKRD50 ANKS1A ANLN ANO4 ANTXR1 APBA1 APBB2 APLN APOBEC3A APOL1 APOL2 APOL3 APOL4 APOL6 ARAP3 AREL1 ARF4 ARHGAP11A ARHGAP23 ARHGAP24 ARHGAP26 ARHGAP27 ARHGAP8 ARHGEF3 ARHGEF6 ARID2 ARIH2 ARL4A ARL4C ARL5A ARMC10 ARMH4 ART4 ASPM ASXL3 ATOSB ATP13A2 ATP13A3 ATP1B1 ATP6V0A1 ATP7A ATP7B ATP8B1 AURKA AVPI1 B3GALNT1 B3GALT4 B4GALT5 BASP1 BCAS3 BCL2L1 BCL2L13 BCL9 BCORL1 BEND3 BGN BHLHE40 BIRC2 BIRC3 BIRC5 BMERB1 BMF BMP2 BMPR2 BPGM BRAF BTBD19 BUB1 C12orf75 C17orf58 C1QTNF5 C1orf115 C1orf226 C1orf35 C1orf53 C1orf54 C21orf58 CA5B CABLES1 CALD1 CAMK2G CAMKK2 CAMSAP1 CAMSAP2 CARD11 CARHSP1 CARMIL1 CASK CASKIN2 CASP10 CASP7 CATSPERQ CAVIN4 CBFB CBLB CBX3 CC2D1A CCDC125 CCDC14 CCDC190 CCDC191 CCDC69 CCDC88C CCM2L CCN2 CCNA1 CCNB1 CCNB2 CCND1 CCND2 CCND3 CCRL2 CD109 CD34 CD47 CDC25B CDC42EP1 CDC42EP2 CDC42EP4 CDCA2 CDCA3 CDCP1 CDH13 CDK14 CDKN1C CDKN3 CDON CENPE CENPF CENPU CENPW CEP120 CEP126 CEP170 CEP55 CEP72 CERK CES2 CFH CGN CGNL1 CHN2 CHST11 CHST2 CIC CITED2 CKS1B CKS2 CLCN4 CLCN5 CLCN7 CLDN5 CLEC1A CLIP2 CLN3 CLN8 CLU CMAS CMBL CMTM7 CNKSR3 CNTNAP1 CNTRL COL12A1 COL1A2 COL5A1 COLEC12 CORO1B CORO2A CORO2B CPA4 CPLANE1 CPNE3 CPNE5 CPNE8 CPS1 CPSF6 CPT1A CRACD CRACR2B CREB3L1 CRY1 CSF1 CSRP1 CTC1 CTDSPL CTNNAL1 CTNNB1 CTSC CTTNBP2NL CUTA CXADR CXCL1 CXCL16 CXCL2 CXCL8 CYB5B CYBA CYFIP2 CYP1A1 CYSTM1 CYYR1 DAAM1 DAB2IP DACH1 DAG1 DAZAP1 DBNDD1 DBNDD2 DCHS1 DDIT4 DDR2 DDX46 DENND11 DENND2A DENND4C DEPDC1 DESI2 DGKA DHRS3 DHRS9 DIO2 DIPK2A DIPK2B DIXDC1 DKC1 DLC1 DLG1 DLGAP5 DLL4 DMTN DMXL1 DNAAF19 DNAJB5 DNAJC2 DOCK11 DOCK5 DOCK8 DOP1B DPP4 DSE DTNA DTX3L DTX4 DUSP14 DUSP23 DUSP3 DUSP4 DUSP5 E2F4 EBF1 ECHDC3 EDN1 EEF2K EEIG1 EEIG2 EFNA1 EFNA5 EFNB1 EHD2 ELFN1 ELK3 ELOVL6 EML1 ENC1 ENDOD1 ENG ENO2 ENPP4 ENTREP1 EPB41L1 EPHB4 EPHX4 EPM2AIP1 EPN3 EPOR EPS8L2 ERBB2 ERF ESM1 ESPN ETS2 ETV1 ETV6 EVA1A EVA1C EXT1 EZR F2R F2RL1 FAAP100 FADS2 FAM107A FAM117B FAM171B FAM20C FAM89A FAM8A1 FAR2 FAS FAT1 FAT4 FAXDC2 FBLIM1 FBLN5 FBXL16 FBXL5 FBXO32 FCHSD1 FDXR FERMT3 FES FGF5 FHL1 FHL3 FIG4 FKBP11 FKBP1B FLI1 FLOT2 FLT1 FLVCR2 FLYWCH1 FN3K FNDC3B FNDC4 FOXC1 FOXC2 FOXO3 FOXRED2 FOXS1 FRMD4B FRY FSTL3 FURIN FYN FZD1 FZD2 FZD5 FZD8 GAB3 GABBR2 GADD45B GALNT10 GALNT15 GAS2L3 GATAD2B GCC2 GCNT1 GDF15 GDF6 GDPD5 GEN1 GJA1 GJA5 GLRX GM2A GPC1 GPD1L GPR162 GPR4 GPRC5B GRB10 GRB14 GREB1L GRIN2D GRINA GRK5 GRN GSDMD GSE1 GTSE1 GULP1 H1-5 H2AC11 H2AC17 H2BC12 H2BC14 H2BC17 H2BC18 H3-3B H3C10 H3C2 H3C3 H3C7 H3C8 HCN3 HDAC9 HDGFL3 HEATR6 HELZ2 HERPUD2 HES1 HES2 HEY2 HHIP HID1 HIVEP1 HIVEP2 HLX HMGA2 HMGB1 HMGN2 HMGN4 HMMR HMOX1 HNRNPA0 HNRNPDL HNRNPM HNRNPR HOOK2 HOXB8 HPS3 HRH1 HS6ST1 HSD3B7 HSPA12B HSPA1A HSPA1B HSPA4L HSPB1 HTATIP2 HYAL2 HYCC1 ICAM1 ICAM2 ID3 IER3 IFI27 IFI44 IFI6 IFIT2 IFIT3 IFITM1 IFITM2 IFITM3 IGFBP2 IGFBP3 IGFBP5 IKBKB IL27RA IL6ST ILF2 INHBA INKA2 INPP1 INS IQCK IRF1 IRF6 IRF7 IRS2 ISG15 ISG20 ITGA3 ITGA4 ITGA5 ITGA6 ITGAV ITGB3 ITGB4 ITGB8 ITPKB ITPR3 ITSN2 JADE2 JAG1 JAG2 JUND KANK1 KAT2B KCNAB1 KCNJ2 KCNK6 KCTD12 KCTD16 KDM5B KDM7A KDR KHDC1 KHDRBS1 KHNYN KIF11 KIF15 KIF19 KIF20A KIF20B KIF21A KIF23 KITLG KLF10 KLF2 KLF4 KLF5 KLF6 KLHDC8B KLHL13 KLHL24 KNL1 KRT7 KRT80 LAP3 LATS2 LDAF1 LDB1 LDLR LDLRAP1 LETMD1 LFNG LGALS3 LGALS9 LGR4 LIMK1 LIMS1 LIPG LMCD1 LMNB2 LMO7 LNX2 LPCAT2 LPCAT4 LPIN2 LPXN LRATD2 LRFN4 LRRC8A LRRC8B LRSAM1 LSS LTBR LURAP1L LUZP1 LYL1 LYN LYPD1 LYPD6 LYVE1 LZTR1 LZTS2 MACF1 MACO1 MAD2L1 MAF MAFB MAFF MAFK MAGI1 MAGOHB MAMDC2 MAML2 MAMLD1 MAN1A1 MAP1S MAP2 MAP3K5 MAP4K2 MAP6D1 MAP7D1 MAPK8IP1 MARVELD1 MAST4 MAVS MCAM MCM2 MCTP1 MDFI MDFIC MDK MECOM MED7 MED8 MEDAG MEGF9 MEIS2 MEPCE MERTK MEST MEX3A MEX3C MEX3D MGAT4A MGP MIA2 MICAL3 MID1 MIEF2 MINDY2 MINPP1 MIPOL1 MIS18BP1 MKI67 MKLN1 MLKL MLLT1 MLST8 MMP15 MMP17 MORN4 MOSPD1 MPC1 MPP7 MPZL2 MRAS MRI1 MRPS11 MRPS14 MSRA MT1E MT1X MT2A MTF2 MTHFD1L MTHFR MTMR10 MTMR12 MTMR6 MTSS2 MTURN MVK MVP MX1 MYBL2 MYC MYLK2 MYLK4 MYO10 MYO1E MYO5C MYOM3 MYORG MYOZ2 MYPN MYRIP N4BP3 NAA50 NAGS NALCN NAV1 NBEAL2 NCBP2 NCOR2 NCR3LG1 NDC80 NDRG1 NDRG4 NDST1 NEDD4L NEDD9 NEGR1 NEK7 NES NET1 NEU1 NEXN NF2 NFATC4 NFIA NFIX NFKB2 NFYA NHERF1 NHERF2 NHP2 NHSL1 NHSL3 NID2 NIN NINL NIPAL1 NIPAL3 NLGN4Y NMB NMI NNMT NOL4L NPC1 NR1D2 NR1I3 NR2C1 NR3C1 NR3C2 NR5A2 NRARP NRCAM NREP NRIP1 NRK NRP2 NRROS NRXN3 NT5DC1 NTHL1 NTSR1 NUDT4 NUSAP1 NYNRIN OAF OAS1 OAS2 OAS3 OCLN ODAD2 ODF2L OGFRL1 OLFML3 OPTN ORAI1 ORAI3 OSBP2 OSBPL10 OSBPL1A OSBPL3 OSGIN2 OSMR P2RX4 P2RX7 P4HA3 PAIP2 PAK1IP1 PAK6 PALD1 PALLD PALMD PARD6A PARP12 PARP14 PARP9 PBX1 PBX3 PCBP4 PCDH1 PCDH12 PCGF3 PCLAF PCYT2 PDE2A PDE4B PDE6D PDGFA PDGFB PDGFC PDK4 PDLIM1 PDLIM3 PDLIM5 PDLIM7 PDP1 PDZD2 PECAM1 PELI1 PELI2 PEMT PER3 PGM2L1 PGPEP1 PHC2 PHF23 PHLDA1 PHLDB1 PHLDB2 PHLPP1 PHYH PI16 PIDD1 PIK3C2B PIK3R3 PITPNM1 PKP4 PLA2G15 PLA2G4A PLA2R1 PLAAT3 PLAGL1 PLAT PLAU PLCB1 PLCB4 PLCD3 PLCG2 PLEKHF1 PLEKHG1 PLEKHM1 PLEKHO1 PLEKHO2 PLIN2 PLK1 PLK2 PLK3 PLOD2 PLPP3 PLPPR1 PLXNA2 PLXNA4 PMEPA1 PMF1 PMP22 PNO1 PNP POLA1 POLM POU2F2 PPARA PPARD PPL PPM1F PPM1H PPP1R13L PPP1R15A PPP1R3B PPP1R3C PPP2R5B PRC1 PREP PREPL PREX1 PREX2 PRICKLE4 PRKAR2B PRMT2IP PROX1 PRR11 PRR15 PRRC1 PRSS12 PRTG PRUNE2 PRXL2B PRXL2C PSEN2 PTGFR PTGR3 PTGS2 PTPN12 PTPRE PTPRG PTPRH PTPRJ PTPRK PTPRM PTTG1 PUDP PUM1 PUM3 RAB11A RAB11FIP1 RAB29 RAB3B RAB3D RAB3IL1 RAB6B RACGAP1 RAD50 RAI14 RAI2 RAPGEF3 RAPGEF5 RARB RARG RASA1 RASIP1 RASSF2 RCC2 RCL1 RDH10 RELB RELCH RESF1 REST RETSAT RFK RFTN1 RFX2 RGCC RGS3 RGS4 RHBDF1 RHBDF2 RHOB RHOBTB1 RHOBTB3 RHOJ RIGI RIMKLB RIMS2 RIN1 RNASE1 RND1 RNF121 RNF125 RNF13 RNF144B RNF149 RNF19A RNF44 ROR1 RRP8 RSAD1 RSPO3 RSPRY1 RTKN RTN4RL2 RUNX1 S1PR3 SAMD10 SAMD15 SAMHD1 SAMSN1 SAP30L SARM1 SAXO4 SCARF1 SCFD2 SCN5A SCN9A SCRN1 SCUBE1 SDC4 SDCBP SEC24A SEC24D SELENOO SELPLG SEMA3C SEMA3F SEMA6B SENP7 SERINC5 SERP1 SERPINB1 SERPINB2 SETD5 SFMBT1 SFPQ SFR1 SFRP1 SFXN3 SGO1 SGO2 SH3BP2 SH3BP4 SH3BP5 SH3GL1 SH3RF3 SH3TC1 SH3TC2 SHE SHF SHISA3 SHROOM1 SHROOM3 SIGIRR SIK1 SINHCAF SIRPB2 SIX4 SKIL SLC12A2 SLC12A7 SLC16A2 SLC16A7 SLC16A9 SLC17A5 SLC1A1 SLC20A2 SLC26A11 SLC27A1 SLC29A1 SLC2A1 SLC2A12 SLC2A3 SLC30A4 SLC30A7 SLC35F2 SLC35F6 SLC37A1 SLC38A1 SLC39A7 SLC43A3 SLC46A1 SLC46A3 SLC4A11 SLC4A7 SLC52A2 SLC60A2 SLC6A15 SLC7A2 SLC7A8 SLCO4A1 SLFN11 SMAD1 SMAD6 SMAD7 SMARCC1 SMIM12 SMIM15 SMIM29 SMURF2 SNAI1 SNCG SNX7 SOBP SORBS1 SORT1 SOX4 SP100 SP110 SPAG5 SPATA13 SPATA20 SPC24 SPDL1 SPECC1 SPHK1 SPIN1 SPIN2B SPOCD1 SPRED1 SPRY1 SPRY4 SPSB1 SPTA1 SQSTM1 SRGAP1 SRPX2 SRSF1 ST3GAL1 ST3GAL5 ST6GAL1 ST6GALNAC1 STAT2 STAT6 STC1 STC2 STEAP1B STEAP2 STIM1 STING1 STK17A STK24 STK38L STK39 STMN3 STS STX11 STX4 STX6 STX7 STXBP1 SULF1 SULF2 SULT1B1 SULT1E1 SYNE1 SYNE3 SYNGAP1 SYNGR3 SYT1 SYT9 SYTL3 TACC1 TACC2 TACC3 TACSTD2 TAMALIN TAP1 TAP2 TBC1D16 TBC1D2 TBC1D24 TBC1D8B TBL1XR1 TCF4 TCIM TCP11L2 TEAD2 TEAD4 TES TEX2 TEX264 TFAP4 TFB2M TFEB TFPI2 TGFA TGFB1 TGFB2 TGFBR3 TGIF1 THBD THSD7A TIA1 TIMP2 TIMP3 TIPE3 TIRAP TLCD2 TLE3 TLN2 TM4SF1 TM4SF18 TM7SF2 TMC6 TMCC3 TMEM117 TMEM134 TMEM140 TMEM150A TMEM158 TMEM170B TMEM171 TMEM179B TMEM200A TMEM200C TMEM242 TMEM35A TMEM39A TMEM42 TMEM45A TMEM63B TMOD2 TNFAIP1 TNFAIP2 TNFAIP3 TNFRSF10C TNFRSF10D TNFRSF14 TNFRSF21 TNFRSF6B TNFSF10 TNFSF13 TNFSF15 TOB1 TOMM40 TOP2A TOR3A TPD52 TPM1 TPPP TPX2 TRANK1 TRIB3 TRIM16 TRIM2 TRIM25 TRIM35 TRMT10C TRNP1 TSC22D4 TSHZ1 TSPAN5 TSPAN6 TTC19 TTC9 TUBB2A TULP4 TUSC1 TXNIP UAP1 UAP1L1 UBE2C UBE2S UBN2 UCK2 UCP2 UGDH USP33 USP46 USP53 UTP25 VAMP5 VANGL1 VASH1 VASH2 VAT1L VCAN VCPKMT VEGFA VGLL3 VIPR1 VSIR VTN VWA5A VWCE WARS1 WDR3 WDR43 WDR81 WEE1 WFS1 WNK3 WSB2 WSCD1 WWP1 WWTR1 XIRP2 XYLT2 YAE1 YIPF5 YPEL3 ZBED4 ZBTB22 ZBTB38 ZBTB5 ZCCHC2 ZCCHC4 ZFHX3 ZFHX4 ZMYM2 ZNF133 ZNF136 ZNF146 ZNF175 ZNF205 ZNF260 ZNF286A ZNF346 ZNF442 ZNF467 ZNF473 ZNF48 ZNF488 ZNF609 ZNF614 ZNF618 ZNF641 ZNF644 ZNF697 ZNF704 ZNF764 ZNF766 ZNF770 ZNF792 ZNF804A ZNF827 ZNF830 ZNF92 ZNG1E ZSCAN2 ZXDB

Column: 41598_2019_53490_MOESM3_ESM.xlsx-Sheet1-Unnamed_12; 41598_2019_53490_MOESM16_ESM.xlsx-Sheet3-Unnamed_12; 41598_2019_53490_MOESM11_ESM.xlsx-90m_C_vIns_SB_InsSB-Unnamed_21; 41598_2019_53490_MOESM11_ESM.xlsx-6h_C_vIns_SB_InsSB-631_6h_Ins_v_InsSB
Caption: min or 6 h in the absence or presence of the TβRI kinase inhibitor SB43154**2**  Dataset 2
Genes (614): ABAT ABCA3 ABCA7 ABCB6 ABCG1 ABHD15 ABHD17C ABHD3 ABHD8 ABL1 ABL2 ABLIM3 ACACB ACE ACSL4 ADA ADAMTS1 ADAMTS9 ADGRL2 ADRB2 AGFG2 AGO2 AIFM2 AK5 ALDH1A1 ALPK3 ANGPTL4 ANKRD33B ANKRD50 ANKS1A ANO6 ANXA11 APOL1 APOL6 ARAP3 ARF4 ARHGAP23 ARHGAP32 ARID2 ARIH2 ARL5A ARSL ATOSB ATP13A2 ATP13A3 ATP6V0E2 AXIN2 BATF2 BCL2L13 BCL9 BHLHE40 BIRC2 BLTP3B BMP2 BMPR2 BPGM BRAF BTBD19 C1GALT1C1 C1QTNF5 C1orf115 C1orf226 C1orf35 C8orf48 CABLES1 CABYR CAMKK1 CARMIL1 CATSPERQ CBFB CBLB CCBE1 CCDC88C CCL14 CCN2 CCND1 CD47 CDC25B CDC42EP1 CDC42EP2 CDC42EP3 CDCP1 CDK14 CDKN2D CDYL2 CEBPD CERK CGN CHCHD4 CHLSN CHRNA1 CHST1 CHST11 CHST7 CITED2 CLDN5 CNKSR3 CNTNAP1 COL1A2 COLEC12 COLGALT1 CPNE5 CPNE8 CRY1 CRY2 CSF1 CTC1 CTNNB1 CUTA CXADR CXCL1 CXCL2 CXCL8 CXCR4 CYP2S1 DAB2IP DCLRE1B DDIT4 DDIT4L DENND11 DENND2A DENND4C DGKH DHRS3 DIO2 DIPK2A DLC1 DOCK8 DSE DTX4 DUSP10 DUSP23 DUSP4 DUSP5 DZANK1 E2F4 ECHDC3 EDN1 EEF2K EEIG1 EEIG2 EFNA1 EHD4 ENC1 ENDOD1 ENG ENO2 ENPP1 ENPP4 EPN3 ERF ESM1 ESPN ETS2 EVA1C EZR F2R F2RL1 F2RL3 FAAP100 FABP5 FAM107A FAM111B FAM117B FAM124A FAM171B FAM89B FAM91A1 FAR2 FAT1 FBLIM1 FBLN5 FBXL5 FBXO32 FGF2 FHL3 FHOD1 FLOT2 FLT4 FLYWCH2 FMNL3 FN3K FNDC3B FOXS1 FRY FSTL3 FZD5 FZD8 GADD45B GALNT15 GAMT GBGT1 GCNT1 GCNT2 GDF6 GDF7 GFOD1 GJA1 GJA4 GLRX GM2A GMIP GPR161 GPR4 GPRC5A GPRC5B GRAP GRIN2D GRPEL2 GULP1 H4C16 HAPLN3 HAUS5 HDGFL3 HELZ2 HES1 HES2 HHIP HIC1 HIVEP1 HIVEP2 HOXB8 HPS3 HRH1 HSPA12B HSPA4L HSPB1 HYAL2 HYCC1 IFFO2 IFI6 IFIT3 IGFBP5 IL6 IL6R INPP1 INPP5K IRF1 IRF6 IRS2 ITGA5 ITGA6 ITGAV ITSN2 JAG1 JAG2 JUNB KAT2B KCNJ2 KCTD12 KDM7A KHDRBS3 KHNYN KIT KLF2 KLF9 KLHL24 KLHL6 KRT7 KRT80 KYAT1 LAMA5 LDB1 LDLR LDLRAP1 LFNG LGR4 LIMK1 LIMS1 LIPG LMCD1 LPCAT2 LPCAT4 LRATD2 LRRC37B LRRC8A LRRC8B LY6G5C LYAR LYL1 LYPD1 LYPD5 LYVE1 MACO1 MAF MAFB MAFK MALL MAMDC2 MAML2 MAP1S MAP3K5 MAP6D1 MAST4 MCTP1 MDFI MECOM MEF2D MEIS2 MEPCE MERTK MEX3A MEX3C MEX3D MFAP2 MFSD6 MGAT4A MGAT5 MGP MID1 MINDY2 MIPOL1 MLKL MLLT1 MOBP MPZL2 MRM1 MT2A MTHFD1L MTHFR MTMR10 MTRFR MTSS2 MYO10 MYRIP NAGS NALCN NARS2 NCOA7 NCOR2 NCR3LG1 NDOR1 NDRG1 NEDD9 NF2 NFATC4 NHSL1 NNMT NOG NOL4L NOS3 NPAS2 NR1I3 NR2F6 NR3C1 NR3C2 NRARP NREP NRG3 NRIP1 NRK NRN1 NRROS NTSR1 NUDT16 NYNRIN OAS1 OAS3 ODF2L OSBPL3 OSGIN2 OSMR PANX1 PARD6A PCDH1 PCYT2 PDE4B PDE7B PDGFA PDGFB PDGFC PDK4 PDLIM7 PDZD2 PELI1 PEMT PGM2L1 PHLDA1 PHLDB1 PIK3CG PIK3R1 PIM2 PIP5K1C PKP2 PLA2G6 PLAGL1 PLCB2 PLCD1 PLEKHA1 PLEKHF1 PLEKHG1 PLEKHG2 PLEKHO1 PLK3 PLS1 PLVAP PLXNA2 PLXNA4 PMEPA1 PMP22 PNMA1 PNMA2 PNP PODXL POLA2 POU2F2 PPARGC1B PPL PPM1H PPP1R13L PPP1R3B PPP2R5B PPP5C PREB PRICKLE4 PRKAR2B PRKCA PRUNE2 PRXL2C PSEN2 PSMB10 PTGER4 PTGFR PTGS2 PTPRB PTPRE PTPRH PTPRK PTX3 RAB11FIP1 RAD51C RAI14 RAMP2 RAP1GDS1 RAPGEF3 RAPGEF4 RAPGEF5 RARA RCC2 RCL1 RFK RFX2 RGCC RGS3 RGS4 RHOB RHOBTB1 RIMKLB RIN1 RND1 RNF121 RNF144B RNF215 RNF44 ROR1 RRBP1 RSPO3 RTKN RUNX1 SAMHD1 SAMSN1 SCAPER SCN5A SCN9A SEMA3A SEMA3G SERPINB2 SGMS2 SH3BP4 SH3BP5 SH3GL1 SHROOM2 SHROOM3 SIK1 SIRPB2 SIX4 SKIL SLC16A1 SLC16A5 SLC17A5 SLC1A1 SLC29A1 SLC2A12 SLC35F6 SLC41A2 SLC46A1 SLC4A7 SLC67A1 SLC7A2 SLC7A6 SLFN11 SMAD6 SMAD7 SMIM15 SMURF2 SNAI1 SNAI2 SNX18 SOBP SOX17 SOX4 SPATA13 SPDL1 SPHK1 SPRY1 SPSB1 SPTLC3 SRPX2 ST3GAL5 ST6GAL1 STAT5A STC1 STEAP1 STEAP1B STEAP2 STK17A STK38L STRIP2 STX11 STX4 STXBP1 SYNE3 SYNGAP1 SYT9 TACC2 TACSTD2 TAMALIN TANC2 TAOK3 TBC1D10A TBC1D16 TBC1D2 TCF4 TCIM TEAD2 TEAD4 TES TGFB1 TGFB2 TGFBR3 THBD TIPE3 TJP2 TLCD2 TMCC1 TMEM171 TMEM185B TMOD2 TMT1A TNFRSF1B TNFRSF6B TNFSF10 TNFSF15 TOB1 TOR3A TPD52 TPM1 TPPP TRIM25 TRIM45 TRIO TRPS1 TSC22D4 TSHZ1 TSPAN6 TTC8 TUBB2A TULP4 TUSC1 UBE2J2 UCK2 UCP2 UPP1 USP46 USP53 UTP25 VASH2 VCAN VMAC VSTM2L VWCE WDFY4 WEE1 WFS1 WSCD1 WWTR1 YIPF5 ZBED4 ZCCHC2 ZEB2 ZFHX3 ZFP36 ZFTA ZFYVE28 ZNF132 ZNF135 ZNF146 ZNF175 ZNF195 ZNF260 ZNF286A ZNF32 ZNF367 ZNF395 ZNF441 ZNF48 ZNF549 ZNF618 ZNF697 ZNF704 ZNF792 ZNF827 ZSCAN2 ZSWIM4

Column: 41598_2019_53490_MOESM16_ESM.xlsx-Sheet1-Supplemental_Table_15_Expression_of_the_68_genes_identified_as_common_between_the_90_min_and_6_h_treatments; 41598_2019_53490_MOESM11_ESM.xlsx-90m_C_vIns_SB_InsSB-Unnamed_24; 41598_2019_53490_MOESM11_ESM.xlsx-LAPs_90mvs6h-68_common_elements_in_90_min_89_and_6h_370
Caption: SNAI2, c8orf4, F2RL1, SPATA13, HIVEP1, BHLHE40, MERTK, and that blocking autocrine TGF-β signaling with SB43**15**  Dataset 15
Genes (68): ABL2 ADAMTS1 ANGPTL4 ANKRD50 BHLHE40 BPGM CABLES1 CCN2 CITED2 DDIT4 DLC1 DUSP5 EDN1 EEIG2 ESM1 ETS2 F2RL1 FBXO32 GADD45B GCNT1 GDF6 GPR4 HES1 HIVEP1 HIVEP2 HRH1 IRS2 KLF2 LRATD2 MAF MERTK NEDD9 NOL4L NR3C1 NRARP PDGFA PDK4 PELI1 PHLDA1 PLK3 PMEPA1 PPP1R3B PTGS2 PTPRE RAB11FIP1 RGS3 RHOB RND1 RUNX1 SAMSN1 SIK1 SKIL SMAD6 SMAD7 SMURF2 SNAI1 SNAI2 SOX4 SPATA13 SPSB1 ST3GAL5 STC1 STK38L TCIM THBD TNFSF10 TNFSF15 ZNF697

Column: 41598_2019_53490_MOESM4_ESM.xlsx-Sheet1-Supplemental_Table_3_Lists_identified_byVenn_diagram_analysis_of_common_insulin-_and_SB431542-_regulated_genes; 41598_2019_53490_MOESM11_ESM.xlsx-Up90_vs6h_Ins_AND_DOWN-Up_C_vs_Ins_90min_275
Caption: identified 442 and 545 insulin-responsive genes at 90 min or 6 h, respectively. Conversely, SB4**3**  Dataset 3
Genes (266): A2M ABCA1 ABCA4 ABCA9 ABCG1 ABI3 ABLIM1 ACE ADAM19 ADGRA2 ADGRF5 AFAP1L1 ALDH1A3 ANTXR1 APOL3 APOL4 ARHGAP32 ARHGEF15 ARHGEF6 ARL4C ARRB1 ASXL3 BCL6B BCOR BMERB1 BORCS5 C1orf54 CASK CCDC125 CCM2L CCNA1 CCND2 CD109 CD34 CD55 CDH13 CDH6 CDKN1C CEACAM1 CELSR1 CERKL CHN1 CHN2 CHRNA1 CHST1 CHST2 CLEC1A CMBL COL12A1 COL4A6 COLEC12 COLGALT1 CRACD CREB3L1 CSF1 CTC1 CTSB CTSK CYBA CYYR1 DACH1 DBNDD2 DCHS1 DCLRE1A DELE1 DMTN DNAJC1 DOCK11 DOP1B DSEL DTX4 DUSP16 DUSP3 DUSP4 EDA2R EDIL3 EFNA2 EFNB1 ELFN1 ELMO3 EPN3 ESPN ESX1 ETS1 ETS2 F2RL1 F2RL3 FABP5 FAM53B FAM89A FAT1 FGFR1 FHL1 FLT4 FLYWCH1 FMNL3 GAS2L3 GGH GLIS2 GPR37 GPRC5B GREB1L GRPEL2 GSTO1 HDAC2 HDAC5 HDAC9 HID1 HLA-A HLA-C HOMER3 HOXB8 HSPA12B ICOSLG IER5L IFFO2 IFI27 IGFBP5 IGSF23 INS IQCK IRF7 ITGA4 ITPKB JCAD JUNB JUP KHDRBS3 KITLG KLF2 KLF4 LDAF1 LFNG LGALS9 LONRF3 LRRC75B LYPD6 MAMDC2 MAN1A1 MDK MICAL1 MICAL3 MMP15 MN1 MPP7 MTURN MVB12B MYOZ2 N4BP3 NALF1 NAV2 NDRG1 NDRG4 NDST1 NEDD4L NES NFKBIE NID2 NLGN4Y NOSIP NR2C1 NR2F6 NT5E OGFRL1 OPTN OSBPL10 PALD1 PAN2 PBX1 PCDH1 PCDH12 PDE2A PEX16 PGF PHLDA1 PHLDB2 PI16 PITPNM1 PLA2G4C PLAU PLCB1 PLEKHF1 PLEKHM1 PLVAP PREX1 PRKAB1 PRMT2IP PTPRM QPCT RAB3B RAI2 RARA RASGRP3 RASSF2 RELB RGCC RGS7 RHOBTB3 RNF24 ROBO4 SAMHD1 SANBR SAP30L SEMA7A SERINC5 SERPINE2 SFRP1 SHROOM2 SIM2 SIPA1 SLC12A2 SLC16A9 SLC2A13 SLC37A1 SLC38A1 SLC39A6 SLC4A11 SLC6A15 SMPDL3A SNAI2 SORT1 SOX18 SPATA20 SPECC1 SPTA1 SRGAP1 STK32B STMN3 SULF1 SULF2 SYNE1 SYT9 TACC2 TCIM TCP11L2 TFPI2 TGFA TGFBI TMEM179B TMEM200C TMEM63B TNFAIP2 TNFSF10 TRAF5 TRIM16 TRIM47 TTC9 UACA UBTD1 UNC5B USP54 UTRN VASH1 VAT1L VCAN VSIR WARS1 WNK4 ZFHX4 ZKSCAN4 ZNF205 ZNF443 ZNF710 ZNF764 ZNF836 ZSWIM4
